Paper: PMC12752749 (part 3 of 3)
Gene lists read by software from the paper's tables and supplementary files (Rummagene). Names were converted to human gene symbols, whatever the organism studied; row order is not kept.

Column: mmc3.xlsx-ST2D-Unnamed_12
Genes (1429): CA2 A2ML1 PLCD4 IGLL5 MEST MECOM RHOJ DYNAP PGGHG RBP4 FAM163B FIBIN CDA NXPE2 ASCL2 S100A3 ELAC1 TP53INP2 RTP5 PDLIM3 LBX2 ADAMTS8 MORN1 MTFR1 LOC102724428 RALYL PPP2R2C KIRREL3 GPSM2 ASPA DND1 C16orf90 SLC25A25 AGXT2 GK3 AKAP3 TMEM59L GLT6D1 KCNA2 NALCN NECAB3 LRRC32 C1GALT1C1 NEURL1B FAM216B GASK1A NKAIN1 TMEM242 MYADM BMP8A MEAK7 PRRT4 TRPM6 ST3GAL4 GASK1B CCDC71 BCKDHB METTL25 SOCS1 MICALL2 FAM13C ATP11C TPSB2 SRBD1 FMO3 RHBDD3 CXCL13 CD5L SIRT3 DNMT3B AP5S1 MMP23B LRTM1 KPNA4 DDIT4L GALNTL6 FRMPD3 ST8SIA5 UBXN11 HSD11B2 TRIB3 VEGFA CEACAM16 CYP27B1 GRB7 SYNJ2 HEMK1 LRRC9 PFKFB3 TMEM217 CENPK WEE2 MAML3 FCSK SELE SLC19A1 ANGPTL7 HCN3 ZMAT1 PLA2G6 ADAMTS1 KCNK7 FAM110C PRLR CATSPER2 ASB11 SERPINB2 ARC STC1 ICAM4 CTTNBP2NL ADAMTS15 ARFGEF3 CNTNAP5 IFT172 DLK2 ADAMTS16 KDM4D WDR19 LRRC14B DNAJA1 LIPG DNAH6 AGO2 TNFRSF10C RPTN DHRS4L2 SCOC TAFA1 GAMT CLEC4E ZNF541 NR3C2 ACAA2 ANKRD39 DCXR FAM161A GID4 GRIA1 ANGEL1 CRYBB1 TNFSF15 APOBEC1 NAB2 TMEM265 NEFL MORN2 SH3PXD2B SYT6 CLYBL MPP2 URB2 DNAI1 RNF207 AKAP4 NAP1L2 POU2F2 FAM111A CLEC5A BACH2 TECTA CPS1 STK32B HEPACAM2 ARMCX2 ALDH1A2 MC1R ENPP2 AMIGO2 SELENBP1 TMEM252 CYB5D2 S1PR2 ALKBH2 SCRN2 ZNF346 AANAT CHRNA3 RALGPS1 ZNF418 CES1 GMPPA PLAG1 CACNA1F EFNB3 PRR36 CA12 NPPA KDELR3 LEFTY1 KLF13 CTF1 PANK1 SIGLEC15 DMRTC2 KLHDC9 ERICH4 PRSS56 GABRA4 PTGIR FBXO25 ANK2 ZBED8 STYK1 GRXCR2 CCIN MYRIP GAN KRT4 MAGEB2 RWDD2A CLEC3A TSPAN4 FGF10 RNFT2 CCDC194 C5AR2 HIF3A GADD45G CRLF1 GPR34 SLC17A2 DNM1 EGFL6 LRRC31 EPHA6 PIGV ELF5 HAVCR1 ADIG ZPBP ADM ANKRD1 VILL CIBAR2 TIMP4 FOSL1 NHLH1 TMIGD3 OSCAR PTX4 TCTN1 ART3 REM2 BAIAP3 PSME1 LRRC4 FASTKD5 IL33 KLHL35 EIF4A1 PROCR EFEMP1 NTN3 JSRP1 AGTR1 IRF9 RCVRN GJA1 SYCP1 IRF7 PCP4 KCP WFDC3 RUSC2 AMPD2 AK5 HSPA6 MAT2A AARD DRC7 ANKRD66 DSCAM SV2C AVIL SYNPO SRXN1 MARCKSL1 GRHL3 PADI2 TSPOAP1 CARF PDZD11 ZBTB16 NEXN NTM PSAT1 PBLD TXNRD2 GALP GPR157 NRXN3 HOGA1 GRIN2A CAPN10 ARL14EPL PDE8A MFAP2 NKAPL DACT1 KCNK13 AMDHD1 SAFB2 CCL24 AK1 B4GALT7 EPCIP SLC16A12 PNPLA7 TRIM55 BTNL2 GCAT RNF32 SCD CCDC78 ABCD2 MYL3 HR HDDC3 HYAL1 NXPH2 CSRP2 PRSS36 SLC5A4 IL1RAPL2 COPZ2 SMIM29 ANGPT1 SLC39A12 SPTLC3 OXSM RERG SLITRK2 SORCS3 DUSP23 KCNIP1 CELF4 RCAN2 ATP2B2 PYCARD SLC1A1 PACC1 ZBED5 SEMA3E THBS3 MAP2K6 MGAM DYNC2I1 KIF25 IL1A PRRX2 TCF24 KLHDC8B NRSN1 ARRDC4 CARMIL3 ACTC1 CFAP92 FAH PABPC5 OR51G1 SELP DRC9 BMP5 ATP8B3 SPIN4 CRHR2 ABAT FNDC4 SPATA4 CNGA1 DLX1 HERC5 FOXC2 SLC25A48 TESK1 L1CAM THOC5 TMEM97 LRRC74B SLC16A11 ZNF454 KCTD3 KCNE5 NMNAT3 VRK3 TMEM187 ECEL1 SAFB C17orf75 SPMIP6 ANGPTL2 DDX39A ALDH1A3 OLFML1 JAG1 SLC6A9 CRACR2B LRRN3 KCNJ5 KPNA2 TFR2 KMT5A ZKSCAN7 KLHL29 OVOL3 PATL1 PLEKHA8 SLC2A4RG RND1 PABPC1L SGTB C1QTNF6 ZPBP2 NEUROG2 PADI4 PCSK9 RAC3 DUSP9 ATP1B3 AP3M2 LIN7A F13A1 ZBTB12 DNPH1 ZSCAN30 ADAMTS7 PLA2G2E RRP8 TNFAIP6 HDAC9 SLC12A3 STEAP4 PLIN2 RBBP6 BCL2A1 LHX6 HDX H1-0 KCNQ3 MAGED1 NREP DUSP19 TRAF3 UTP20 ADAMTSL1 ZBP1 CYP1A1 UNC79 DCUN1D3 RHOG MSL1 HIPK4 C1QL2 MSX2 GKAP1 CD40 SFPQ GJD4 MSRB2 ADAMTS4 IL1R2 TUBGCP5 C6orf52 HDHD3 PTGER1 DRC3 CCL2 KCNC1 SPATA3 WWC1 AKAP14 TMEM220 DUOXA2 PPID SCN2A OR2D2 NR0B1 LRRC3B PNPLA3 IYD SLC4A5 ACOT11 AQP9 TBX6 VIPR1 CTPS1 PI15 ZNF536 ZNF784 FARSB INPP5K NUDT16 NME4 DNA2 GDF2 SMPX SRGAP1 DDX3X ASPM PTPRD IQUB HOXB9 FCAR PRR29 ZMAT2 PHLDA2 MKRN3 ABCC8 PFKM ERVW-1 GRIK4 ZNF839 FA2H SLC9A8 AMN SAMD4A EPB41L4A VWC2L GFPT2 CCL21 CACNA2D3 HS6ST1 GABRG2 GRAMD1C RWDD3 SV2B TMEM255B NME3 SLC16A1 FSBP ZNF544 PHKG1 IL34 ETF1 SDK2 ADORA2A IL1RAP PAQR9 CRP MMP11 SIRPD DNAH11 CSMD1 HSPB6 SLC2A4 HS3ST2 PKD2L2 PLEKHA6 MOS MEX3A ARHGEF19 MEIG1 F2RL3 CTC1 MSANTD2 TMEM234 HSPH1 MLKL TNXB AMZ1 NADSYN1 RASGRF2 TSPYL5 MMP9 SLC17A9 DNAH10 ZNF770 GLT8D2 PER1 PDK4 LRRD1 RAB42 ADAMTS5 PROP1 PRSS27 RIBC1 FRMPD1 CHGB CUL7 PPP1R1B BAZ1A NUDT12 GSG1 C10orf88 LRRC19 NPB FTCD DDX21 FXYD6-FXYD2 ADGRB2 MCEE ANKRA2 KCNJ14 TMEM86A LRRC15 TMEM82 IRAK2 ANKRD33B RFX2 C12orf56 FGGY BTC SREBF1 TEX9 ATP13A5 CHORDC1 CCR1 SDR16C5 SLC25A34 TMEM178A LINC02210-CRHR1 TPCN1 C3orf18 SMPD3 XPNPEP2 AACS ESR1 KLF15 AOC1 MIIP CYP2B6 ALDH6A1 TNN LCA5L DLG5 ARHGAP24 ZNF599 ZNF397 HBEGF PPIF ARSI PLEK2 MAGEL2 SESN2 ETV6 DNAJC28 FSTL3 HAUS1 H2BK1 LHX9 CPT1A CCDC74A ZNF835 KIF23 MEOX2 C1RL SLC25A1 FAM167B CXCL12 LGALS12 P2RX7 IL27RA RELB MRAP CSRNP3 TAS1R1 ACMSD TLDC2 TENT5B DBX2 CPA6 CAPN14 HMOX1 CEMIP MAPK15 FAM171B ALDH5A1 OVOL1 ADRA1A IL17B ADAM32 IL1B ASGR2 SBNO2 MAGEA2 CACNB4 EPHA3 KCNH5 RETN DIPK2B AFF2 BCORL1 RDH10 TEAD4 PYROXD2 MYBPH EIF4E1B SELENOV ALKBH7 CHRM2 ABLIM2 AZIN2 NUFIP2 ANGPTL3 TEKT4 FOXO3B KCNT1 PPARGC1A TARM1 LMNTD2 ZNF619 FBN3 GALR1 CRABP1 AEN PEX7 GRID2IP ZBED8L NLRX1 TPPP OTOGL WDR86 LBP FGB GARIN2 GVQW3 TMEM17 TUBD1 TRAF2 LARP1B IFNGR2 DYRK1B ZNF510 HAMP SPHKAP RUSF1 NPAS2 CCDC80 CASTOR1 PIK3R1 CACNG6 TENT4A GPR32 CSF1 SERTM1 SYTL4 NTMT2 IRGQ ISG15 ACSBG1 HSPB9 ASGR1 RIPK2 C2orf66 TMPRSS13 FAM184B TOMM5 WNT2 RASL10A TMEM134 GRAMD2A OSGIN1 SLC22A4 ITPKC SLC5A3 ACE2 FMN2 RGN NOL3 SMG5 SLC38A3 ANPEP CLRN1 SLC22A2 GABRA1 SLC16A13 BEX1 C1orf162 IFNA4 FAM24B CEP131 NR1D2 PROB1 ABHD16B CHST3 TMEM240 ANKRD10 CYP26B1 ALPI B3GALT2 MLPH KRT24 NPFFR2 A4GALT MICAL2 SRARP SPMIP1 PVALB CPM COL21A1 ATF3 MROH6 SNAI3 APEH PYCR1 FGFBP3 CYP8B1 RBP1 TRO BRINP1 ALDH3B2 ZNF721 DBP ACOT13 BHLHE41 KCNJ3 IL15RA LMF2 PLA2G2D SLC10A4 SPATA20 TSPAN11 TNFSF18 TAFA2 RPS6KA5 GIN1 MUC20 DDO HYKK PLEKHG6 FHOD3 MPI STS BTG3 CDC42EP2 SMCO3 MTHFD1L CMKLR2 ITGB6 CAPN12 PPP1R15B KRT80 CRY1 NPHP4 SCUBE3 CAGE1 C1orf52 PENK XYLT1 PDE2A ZC3H6 SLC16A8 EPOR WWC3 CES3 FAIM2 SLC25A35 MROH2B SMOC2 EEF1E1 GGCX C1orf35 CRYGN IL36R EFCAB7 CNGA4 ATP1A4 LYPD4 TSPAN15 ENOSF1 FMC1 ZNF438 QPRT IFTAP OTOF DPF3 RNF187 LMOD1 NR1H3 PER2 C8orf58 LPAR4 SERPINA6 ZNF3 CCSER1 OTOS KIRREL1 SEC14L5 IFT46 CYP2D6 ATP6V1G2 COL26A1 KIF26B MST1R PLAT HESX1 APBB3 TIMM8A ZCWPW1 ELAPOR2 PORCN MORC1 TMEM278 TRIM56 CDH12 CDX4 SLC39A1 DRC1 NGB PKN3 CALR3 PLK3 BMAL1 SEMA5B MYMK PKDCC ADAMTS20 SLC4A3 DMKN CBLN2 NOXA1 DYNC2LI1 CHP2 AK8 ZNF469 TCEAL1 TKTL2 TMCC3 TRIM67 OBSL1 PRSS57 TAAR9 CRYBA1 RBP7 SLITRK6 OGG1 NDN RASD1 PSPC1 MVK SLC25A47 SNX32 HGFAC NEIL1 ACKR1 NFIL3 HLF CCT6A FOXP2 PRR16 POLL CEBPD CLMP SLC16A9 LYPD3 C1QTNF2 CAPN11 SUGCT VASH2 SOAT1 GJB7 PER3 HCAR1 CKAP2 REC8 GALR2 FN3K IRS2 CMBL TPK1 CLIC3 TBL2 EPB42 DHCR7 TMEM175 TRMT2B MS4A10 CXCL10 SCN8A S1PR3 ANKRD37 NPY5R MYO7A RNF19B PIK3IP1 ZMYM5 DTX2 CYP19A1 ETFRF1 ESPNL PMFBP1 SCAND3 BMPER SOD3 CRYGS LSS SLC20A1 KNG1 SLC1A7 ZNF512 COLEC12 OR10AD1 MYO7B RAB17 CSTF3 GPR62 THNSL2 AHCYL2 SLC2A10 IGSF10 RPF2 TCTA ZNF502 NEK3 PIMREG SNTN TMEM145 ZNF862 C17orf107 NR1D1 APOM NUP210 CIMAP1C SH2B3 IL1R1 DNAAF8 CASP4 MINDY4 RGS4 SIL1 SPON2 SLCO4A1 PGM5 ZNF688 CCDC28A NXPH1 NPC1L1 MYO5C WASF1 NFKB2 CDH10 GSTK1 ANGPTL1 NICN1 RPS6KA2 MXRA5 NPBWR2 ILDR2 CAMKV C20orf202 WDR87 PHOX2A ORM1 POPDC2 MAPK4 CLIP2 C9orf43 AOC2 RPGRIP1L AMN1 NGF MUSK MLXIP SRCIN1 HSD17B8 FAM114A1 TNIP2 FAM43A PEX11G SAAL1 SEMA3A FGF2 MYT1L IFT38 WBP1 MYL5 FNDC5 PALM3 H2BC26 CABP7 RAG2 CMA1 TMEM204 ENDOU SHH GCM2 ZNF555 LONRF3 REPIN1 CHGA ZRANB3 GSTZ1 DNAAF4 ADAMTS17 CACNA1B SLC45A2 HAO1 PODNL1 FRRS1 PLPP4 ELFN1 ANGPT2 TEX19 CSPG5 CSF3 OXT FBXL22 FLACC1 ACKR2 RCC1 ELOVL5 GABRG1 TMIGD1 INHA TBR1 DLL3 TTC8 NYAP2 CACNG5 SLC35B2 COL6A5 C1QL4 CCDC89 CHRNA5 EXD1 ENHO TMEM52 TMEM95 ZNF260 OSMR GNMT GTF2A1L CRY2 GPCPD1 CCT6B CSNK2A2IP SLC8A2 TRPC5 UTP4 CERCAM CACNA1I CAPRIN2 CFAP43 LRSAM1 PHLPP2 VCAM1 LINGO4 CFAP97D1 ASB5 AADAC ADRA2A SOCS7 TMEM52B KRTDAP CDK15 CALHM1 ZNF311 SNAPIN CEL TMEM61 C17orf78 FKBP14 TAGLN2 SPIDR AP3B2 ZNF771 ALKBH6 PLAGL1 TEKT2 ZSCAN23 GHDC TTC12 COL5A3 CHI3L2 MAP1A SEMA6D NQO2 ATOSA BAIAP2L2 FLYWCH1 WNT8B MS4A7 STYX TMEM42 NEIL2 ANO3 CLEC2L IQANK1 SHF XXYLT1 CLC PRKACG PDZK1IP1 C9orf85 CBLN3 SSH3 SAMD13 CYP4X1 STIP1 WNT6 DEPDC4 NR4A3 FIBP CA5A VASN DHH DKC1 TNIP1 ACAD10 CCDC170 FLT4 MADCAM1 FSCN2 IL31 TRIM25 SFMBT1 EDNRA FBXL4 ACTMAP RESF1 YES1 NOP56 GLYCTK MGAM2 SEL1L2 ALOX15B CCDC57 CASQ1 UNC5C B3GNT6 SCN1A SLC29A4 CLOCK COL15A1 AMD1 CYGB FUOM CCDC171 GNB3 PTX3 TMEM38A CD207 BBS10 BICC1 ELMO3 B4GALT5 TSSK6 SEPTIN14 SLC46A3 TRUB1 SLC30A2 MAG ATF4 TTLL6 AJUBA EZHIP NBAS DUOXA1 GRIN2B CHST15 CA1 FRRS1L ZP2 GFRA1 SERPINE1 FLYWCH2 BEST2 NALF2 OTUD7A NAA11 RTL4 NCCRP1 CYP27A1 TRIP10 NEXMIF GAS2 STOML1 CHIT1 PRDM8 ALDH8A1 ALS2CL UNC13C PSPH RIPOR3 TPRN CSMD2 ANKRD53 KPNA7 CD274 IGLON5 ZNF598 PVR ATF5 ADGRE2 DBH GNL3 TCF15 KLHL27 CDH7 CHRM4 ASIC2 UNC5CL PHEX CFC1B POU2F3 SPAG8 SYNE4 CPEB2 GADD45B VAMP1 CYP2A6 LRRC17 AGTR2 RSPO1 POFUT1 BHMT KLF17 RECQL5 RBFOX3 LIN28A PTP4A3 SGPP2 RND2 GRXCR1 MPND TEDC1 RGS8 LRRIQ4 PHYKPL LOC102723971 IQCB1 XYLB WDR35 CCDC141 TREX2 HBQ1 FITM1 RAB20 HTR2B DNAJB1 CCL11 LMNB2 OR51I1 PDE9A AMY2A SEMA3D CDKN2B ADORA1 L1TD1 FAM86B1 SEC16B NOP2 HGD SAT2 CDKN1A SFXN5 NMT2 FZD9 KCNS3 PAPPA2 H1-3 EDN3 ACVR1C OTOR LRRN1 PPRC1 GRIFIN SLC7A11 SMKR1 VWA3B SLC5A2 DKKL1 HEPACAM BCAR1 DDB2 OVCH1 PPIP5K1 ZNF709 LUZP1 SLC35C1 TEF GRK7 ABCB6 FRS3 AIPL1 MACROH2A2 MYO1A CPLANE2 NKAIN3 TMEM158 BEST4 KRT26 C8orf34 CYP7A1 PRICKLE3 LIFR STX3 PRKCA MNMIP1 LRP3 KASH5 THTPA CREB3L1 JMJD6 NMRK2 POU2AF3 TRPT1 KLF9 CYRIA MCF2 SYTL1 GPR148 LANCL1 HAVCR2 SYT7 ARID3C FAM124B STK3 MPV17 PIWIL2 CAP2 MLNR LRP2BP SLC25A20 NIT2 TSPAN17 LILRA6 EXTL2 LOXHD1 FKBP7 TSC22D3 C6orf15 SLC14A1 ENTHD1 SMIM1 CCDC15 PABPC4L CD83

Column: mmc3.xlsx-ST2E-Unnamed_8
Genes (714): RSPH4A ELOVL6 CDYL2 AKAP3 P3H4 GGCX EARS2 OTOP2 NRTN ARC FASTKD2 OVGP1 RAB44 VTCN1 GPR27 PAX6 MPI MSRB3 CTSO GPRC5A ARHGEF12 SELENBP1 LGALS13 IL12B PUSL1 CCT8L2 ADGRB1 MEOX2 DPEP2 LRRC23 EDARADD AP5S1 NCMAP AQP11 GAS6 CHRNB2 ZSCAN16 SLC4A10 APOBEC2 PDLIM4 SEMA3B CDC23 ATP2A1 ZNF346 GIN1 DNASE1L3 ZNF35 ZPLD1 TMTC3 CCDC83 OGT SNTB2 MFAP3L SLC14A2 TARM1 SIRT3 USP49 TMEM247 FUOM ME1 GSX2 DAP3 ZBTB8A DNAH1 HDHD5 BRIP1 ZNF641 LANCL3 SULT2B1 DDB2 RSPH6A BCL11B TIGD3 PEX11G TMPRSS13 EPM2AIP1 TCTN3 SSTR5 LRRC73 WBP1 ABCA7 PHOX2A MINAR1 JSRP1 ZBTB33 EOMES PRSS36 BEND6 GPR52 ATP7A CACNA1G EBF4 CRYBB1 TET1 KPNA7 CFAP58 FAM151B GRPR RNFT1 USF3 PLEKHD1 TMEM134 NOTUM FOXH1 OTOS EFHD1 GCAT CDK6 GASK1A KBTBD3 ZNF660 DTD2 ZC3HAV1L STPG2 ALG11 CHRNA10 PNPLA3 FBXL4 TEKT5 GLB1L DCAF16 CFAP69 CNMD IL6ST FNDC4 IL12RB1 ADAMTS20 NKAPL IDNK OXCT1 CDK5RAP3 HOXC4 SS18L1 CPLANE2 ITGA2 SOWAHA ZNF34 MPP4 FAM114A1 CLMN ZNF382 KASH5 TJAP1 NPR3 ZFP62 EML6 ANKRA2 PHYH PREX2 GPR158 DSN1 ACSM3 CES3 RAG1 LRP2BP PIGW TRPT1 CMTM8 CAPN8 BLTP3A ROPN1L ANKS1B SLC6A17 CDKL1 OSBPL5 ZNF770 APOM CRABP1 GIMD1 ENOX1 CDH20 TMEM86A FIBIN SPTBN4 CYP2R1 IGFALS FSTL3 ZSCAN21 NEFL KLF12 ARMC7 SKOR1 BBS12 RNF125 DRC2 ENPEP C7 ID1 ATP6V1B1 ZKSCAN7 HOXA7 STXBP5L MPPE1 ITGB1BP2 GALNT16 AMER1 AOC2 TLCD2 RASGEF1C HTRA1 ZPBP KRT25 SDC3 HDDC3 FSBP ABCB8 GJD2 PRRT1B RPL3L LMCD1 RGS13 ATP8A1 KRT2 JMY GHR TEX28 TMEM42 ZNF470 TTC28 CLCN6 STK16 STOML1 SACK1H CLEC5A CPXM1 SLC16A6 DTWD1 BEX1 CAPRIN2 FRS3 MAP6 CARD10 PAK3 FPGT CEL CDH17 PGBD5 PHETA2 NECTIN4 OXSM RADIL DRC4 NSUN3 HPGD AMN1 SLC6A13 STX11 NWD2 KBTBD11 SYCE1 GRIN2D FANCL MYH13 TMEM95 DHX35 RIF1 DZIP1L SENP8 ZSCAN20 RPGRIP1L MEGF11 NID2 P4HA3 C2CD4D LAMTOR4 ATRNL1 GCNT3 L1CAM ELAC1 CRACR2A SLC35G2 FBN3 KLF8 TACR2 KLHL27 SNX32 THAP6 RAD51AP1 GPR32 TBX1 PDE3A FGF23 CCR4 YDJC NEDD4 RBL1 SP4 ZRANB3 DCX LYRM9 LRRC49 BEAN1 ATP2B2 LRCH4 SPMIP1 RAB6B PRKCA ACAA2 ZSCAN30 KRT23 FAM199X PLCB4 CASP8AP2 NTN5 RWDD2A IL34 COX7A1 TG ZNF81 CYB5D2 DCAF17 TPH2 C1QL4 DPRX FBXL6 FAAP20 ITPA ZNF287 ARMCX4 RBM45 SORCS2 NIM1K BTN2A1 SLC44A5 SMPD3 PPP1R21 MBOAT4 DBX1 PIGV OSGEPL1 GPR85 HSPB8 STRA8 DXO PWWP3B ZNF544 DOCK6 STK31 SERP2 NYX MST1R TTC36 CCDC71 ACTN3 RGS5 EFHB TBX10 USP13 SNAPIN RHBDD3 MTR CBX5 ABHD1 TNK1 DNAJC17 TRIM46 ABLIM2 MRM2 ZNF662 PEAR1 USP7 CPNE4 CHTF18 RAB11FIP2 METTL24 INO80D SV2A WIPF3 TRNP1 BICDL2 PHF7 ERRFI1 OVOL1 FOXI2 SMAD1 MTFP1 PRXL2C CPE HSPG2 PRICKLE2 RIMKLA COQ9 DCLRE1C FRA10AC1 DPY19L4 KCNJ1 CD27 PTAR1 FILIP1 ENGASE NHLRC1 SPACA1 NR2C2 FGFR2 DRC11L TFAP2E TACC2 TSSK6 PJVK ABCD3 CWH43 FOSB WDR31 LRRC58 POLL TMEM108 PASK SUSD3 PTGFR MVK ACP2 CAMK4 BBS10 RETSAT SCRN3 MYRIP TNNC2 TEX48 MTERF1 SLC16A2 PMP2 TANC1 CEACAM19 TTC14 HAP1 TMEM74 HID1 PDZD11 ARHGEF28 PLA1A NR3C2 EFCAB8 OGFOD2 GLTPD2 GATA6 SSUH2 ADAP2 MNS1 MAN2B2 PRR7 ZNF546 TAOK1 LAT2 SNCA SLC5A3 ADORA1 ZSCAN23 SLC30A2 ZNF135 RSAD1 ZAN SLC25A20 PGGHG JMJD4 SPNS3 ZNF469 MTMR7 HYKK ZNF248 CEP68 ZNF157 ITGB6 RORA PNPLA1 SCTR GRHL3 NHLRC2 DCLK3 NKTR EPG5 DIRAS1 ABL2 INA PDZRN3 SBSPON ADPRH ROBO1 VSIG2 ZNF282 SHC3 ADCY5 MTX3 RNF217 BPIFB1 FGF12 VEGFD EIF4E1B INTS11 TLL2 ZBTB16 PCDH18 CACNB4 GNB3 VANGL1 CNBD2 SMYD5 OCRL FSD1 IHO1 PADI1 FAIM MKRN3 CDC42BPG MEIS3 PPARG DAPK2 TNFRSF9 ZNF652 MAP3K12 VRK3 WDR27 PRRT1 GRM5 TXNRD2 GNRH1 OLFM2 SMAD9 SLC26A1 GALR1 ZNF329 HCN3 XKRX TIGD4 RD3 TNFSF15 SPIN3 CMTM5 TMEM116 VWA7 PLEKHG4 ROR1 FZD6 ABRAXAS1 ZNF891 THNSL1 DNASE1 NHS TSPYL5 PADI2 UFSP1 DUSP23 SLC3A1 PERCC1 TAC1 ANGEL1 NRL METTL1 ESYT3 ATP6V1C2 CHURC1 ALDH6A1 TMEM107 RFC5 GDAP1L1 ERBB4 STARD4 ITGA1 CCDC89 ZDHHC19 ALKBH7 RBFOX2 SUMO4 ZFHX4 SIKE1 ARHGEF26 PKN3 GPX2 POU2F1 PTRH1 DLL4 FLACC1 RBM11 UBXN10 ANKRD66 SFR1 OIT3 ASIC2 TUBB6 LSR APOLD1 TATDN1 GPRIN2 TUBGCP5 STX5 ASPH LOXL4 GCDH APOA1 LSMEM2 SUCNR1 AMPH IL5RA SPTBN2 FER IRAK1BP1 B3GALT2 KCND1 CYP1A2 ACOT11 SLC13A1 ABHD10 GREB1 GAPDHS AP1AR SIX5 RNF187 RAB36 SH2D4B LAMA3 INSYN2A MLST8 MAG KIF18A DIO2 ERF CDH23 MATK NUP37 TCTA SCAI OVCH1 PRR36 ERP27 TRIM68 EDNRA ZC3H10 KCNMB3 ANKRD2 SLC25A34 CCDC77 MAP1B OCEL1 NEK3 VGLL1 IL19 ALG6 DNAH10 SLC30A3 TMEM8B DTHD1 SLC6A12 PAQR6 HIKESHI AQP6 NTRK1 IQCB1 CAPN11 SLC9A3 CPNE5 MS4A10 DMRTC2 SLC25A35 RGS7BP COMP GPR33 GVQW3 ZNF827 APBB2 KLRG1 FNDC5 XPNPEP2 JMJD6 TRMT61B SPAG8 MLNR CPEB1 TMPRSS2 GAN CACNA1F MID1 SDR42E2 PGM5 CCDC87 SIX4 PDCD1LG2 AK5 TMEM151A GALNT15 HSPB9 KCND2 TP53I3 SHD GDF9 ZNF630 KCNK4 SLC22A16 KNTC1 RNASEH2A FSIP1 SHCBP1L HLF NPHS1 IQANK1 ANTKMT ZBED8L EVA1A SV2C KCNIP4 THAP9 SLCO2B1 NR5A1 CREBRF ZNF510 PLEKHG6 MATCAP2 HEATR4 TMLHE SRCIN1 PCDH12 UBN2 ZC3H12B ADAMTS18 TMEM182 SLC12A8

Column: mmc3.xlsx-ST2E-Unnamed_12
Genes (884): EVA1A CYP4F8 RSPH4A DHX35 FGF12 VWA7 OXSM SLC13A1 SENP8 TMEM37 SNORC ZNF827 IL34 ATP6V1B1 FSIP1 C3orf18 AK5 GPR158 GAS6 H4C16 KIF17 PPARG SLC14A2 RPGRIP1L KPNA7 BET1L GJD2 RSPH6A VRK3 SLC25A20 LMNTD2 CCDC71 TSPYL5 FPGT CHURC1 PEAR1 SLC12A8 ACTN3 ABL2 NCMAP PDZD2 ZNF500 SKOR1 ESYT3 PEX11G SLC16A6 OTOS TRMT61B ZSCAN23 RWDD2A CFAP69 ERRFI1 RPLP1 NTN5 ZNF469 KRT2 ZNF572 CAPRIN2 STRA8 CPXM1 APOM RADIL GRM5 CFC1B VTCN1 AP1AR TAOK1 UBXN10 L1CAM TAS2R10 PLA1A INO80D KCNMB3 IL12B BRIP1 CD27 CDH20 PRSS36 CPNE4 DNASE1 CFAP276 CFAP418 ZBTB33 INSYN2A FAM114A1 TEX48 BICDL2 TMEM8B C7 DZIP1L TMPRSS2 MTMR7 ADCY5 BCL11B VSIG2 COQ9 CASP8AP2 NR2C2 PERM1 GNRH1 ZNF35 OCRL LAMA3 EVPLL ERF CIMAP2 PDZD7 SIRT3 FBXL4 CCR4 C2CD4D MRM2 ADAMTS20 GVQW3 SLC30A3 CREBRF GPR85 NSUN3 H2AC25 PRKCA AMY2A DRC4 ZNF660 DPY19L4 JMJD6 ZNF641 SYCE1 GLB1L SNAPIN WIPF3 DCAF17 C8G PTAR1 NRL HTR2B USP49 H1-0 ELAC1 ITGA1 TMEM182 ARMC7 PGBD5 DIRAS1 ZNF282 NR1I3 NYX BBS12 TNFSF15 ZSCAN16 BEND6 IL6ST THAP9 EFCAB8 FAIM OVOL1 ZNF709 ZNF770 CCDC87 HAP1 ZNF135 MATCAP2 CAMK4 SPTBN4 ADGRB1 RASGEF1C JMY ZNF75A NUP37 TSSK6 IGFN1 OCEL1 PNPLA3 CDK6 TMLHE CYP2R1 KNTC1 MAN2B2 ABCD3 GRIN2D SRD5A2 AMN1 NEDD4 CYB561D2 SPTBN2 SPATA18 RNF187 RNASE10 ZNF8 SPAG11A ALG10B EIF4E1B FANCL SULT2B1 DOCK6 GPR52 PRRT1B TARM1 THNSL1 SRCIN1 CMTM8 CDC23 NMUR1 ZNF346 KRTAP10-9 GPAM MPI NEFL PHF7 FAM199X CLCN5 FRS3 FOXH1 ID1 APOBEC2 FPGT-TNNI3K CHGB TMEM116 TANC1 PDZRN3 MLNR MPP4 BEX1 PDCD1LG2 ENOX1 CRYBB1 SPMIP1 ADAMTS18 FNDC4 ZNF329 ZNF543 CCDC83 SLC6A12 SSTR5 HCN3 FOSB RBM45 STX5 SV2A TAC1 ABCA7 AOPEP PIGV SP4 RAD51AP1 TNFRSF18 MEIS3 GPRC5A HOXC4 TTC36 CARD10 CLEC5A RGS7BP STPG2 PHETA2 JRKL TEX22 UFSP1 ZFHX4 ZNF891 CD200R1L MLST8 DNAJC17 AKAP3 C17orf58 ATP2A1 GNB3 FAM86B1 ENPEP MYRIP FGFR2 ROPN1L GCDH MFAP3L EFHD1 ACP2 ELOVL6 ACOT11 STOML1 CYP2F1 DCX ATP7A SIX4 OGFOD2 SLC6A17 LSR ZC3H12B ITPA TRIM68 PLEKHG6 SLC7A8 XKRX KCND1 ZNF280B SECTM1 ZBTB16 ERBB4 SERP2 FBXL6 STK16 KIF18A PADI1 DTD2 SDR42E2 RETSAT TMEM151A SCAI TMEM234 WBP1 ZBED8L FSD1 ASIC2 HDDC3 VGLL1 SPATA31G1 SPNS3 LRRC58 PNPLA7 PGGHG ZNF835 HPGD ZNF154 ABRAXAS1 C1orf146 ZNF544 PRICKLE2 PHYH KLF12 ZNF157 TTC14 STX11 PIGW NR3C2 ZNF555 ADORA1 OLFM2 RIF1 GPR27 EPG5 ANOS1 FLACC1 ORM1 TEX28 SV2C CDK5RAP3 ALPK3 EFNA4-EFNA3 FOXI2 STARD4 TXNRD2 ZAN HEATR4 GREB1 PRRT1 GRPR ADAP2 SHCBP1L IQANK1 FASTKD2 C1QL4 GRHL3 TFAP2E AQP6 CEP70 MYH13 PLEKHG4 TLL2 DCAF16 SPMIP11 FIBIN ROR1 MATK RAPH1 ASPH ROBO1 CTF1 C1orf115 SLC25A35 PTRH1 MXRA5 MAP7D3 NRTN GAPDHS DDB2 KASH5 SIKE1 ZNF892 LMCD1 GDF9 GIMD1 TPH2 MPPE1 CLCNKA ATP6V1G1 ABCB1 FGF23 CNMD NR5A1 DCLRE1C WASF1 FHIP2A HSFY1 DNAH3 GHR POLL ABLIM2 RSAD1 EOMES AQP11 SAMD15 C17orf113 CDH17 BTN2A2 DCLK3 GALM MVK HAS1 JSRP1 SLC3A1 B3GALT2 SS18L1 TAF1 IL19 GATA6 ITGB1BP2 NWD2 ZNF621 GALNT15 MS4A10 DEPDC4 HNRNPA2B1 TCEAL2 SLC6A13 EPB41L1 CYP1A2 DUSP23 SLC9A3 TBX1 USP13 ZBTB8A EPX PGM5 DSN1 DRC11L ZNF546 OLFML1 PWWP3B DRC2 CACNA1G KCNIP4 KLF8 MST1R P3H4 PM20D1 INA GLTPD2 NDN OVCH1 ARHGEF28 TMEM95 RBFOX2 PCDH18 SLC26A1 DMRTC2 ZNF382 ALG11 GGCX HYDIN KCNK4 CPNE5 APOLD1 IFNW1 FUOM CACNA1F GCNT3 ACAN SMAD1 MBOAT4 CPLANE2 ACAA2 COMP CA11 SOWAHA PKD2 TET1 LAMTOR4 FSTL3 HSPB8 CD300LF OTOP2 IGFALS TMEM74 RNF217 OSGEPL1 RNFT1 KLRG1 SUCNR1 PASK JMJD4 CDYL2 SDC3 ENGASE NECTIN4 APBB2 GTF2H2C CWH43 TMEM42 HTRA1 SORCS2 SNX32 SLC30A2 HSPB9 RGS5 TCTN3 EOGT RBM11 PNPLA1 NKTR ACSM3 ADPRH DPEP2 ZNF652 MNS1 PTGFR CLMN MTR LRRC23 DNAAF9 GPX2 NHLRC2 SCTR CRACR2A MEGF11 SLC5A3 MINAR1 DTHD1 RBP1 SUSD3 NHS ANKS1B TECPR2 STXBP5L OR10AD1 SFR1 ZRANB3 P4HA3 TMEM242 SELENBP1 RGS13 NIM1K TRNP1 L1TD1 POU2F1 HSPG2 DXO PERCC1 CDKL1 RPL3L ITGB6 SPIN3 ALPL TEAD1 BEAN1 NPHS1 RAB2A ARMCX4 B3GALT5 NTRK1 CHRNA10 INTS11 TNNC2 FNDC5 TTC28 CEL EDARADD IL5RA PLA2G1B PDLIM4 ZFP62 AKAP14 SEMA3B RBL1 KRT23 ZNF461 ZNF248 PRR36 GPATCH2L LRRC73 PREX2 ENTPD8 RTP5 AOC2 UBN2 TMPRSS13 TMEM247 EARS2 HIKESHI TMEM86A ZC3H10 IRAK1BP1 RIMKLA ZNF502 SPAG8 SLC35G2 EFHB LANCL3 GJD4 PLEKHD1 SNTB2 SLC16A2 TMEM108 SMAD9 ALG6 SIX5 PSMB10 FAM194C GASK1A ERVV-1 CAPN8 BLTP3A CYB5D2 EPM2AIP1 FRA10AC1 ZNF510 GAN RNF224 OIT3 H2BC26 ATP8A1 CACNB4 SHD ANGEL1 PIWIL3 CHRNB2 CTSO SLC4A10 AQP12B ANO1 CAPN11 CCDC89 NKAPL DLL4 APOA1 ZFTA SLC22A16 ATP6V1C2 FIMP1 IHO1 XPNPEP2 ANKRD66 DPRX PHOX2A DTWD1 MAP3K12 VEGFD FILIP1 METTL24 ZNF155 MSRB3 PRR7 ZNF57 DNAH10 MTX3 C1QTNF4 SLCO2B1 BRME1 PDE3A SYNE1 GZMM GDAP1L1 TACC2 ZMYND19 ANKRA2 IQCB1 EBF4 DNAH2 GALR1 CLCN2 KBTBD3 SLC25A34 VANGL1 ZNF3 ZSCAN20 TBX10 KBTBD11 TIGD4 PKN3 GCAT IDNK GNGT2 GALNT16 KCNJ1 ANTKMT MTERF1 HID1 IL12RB1 ERP27 PRXL2C LOXL4 ZNF34 ZDHHC19 ABCB8 FAAP20 NPR3 ZNF662 BBS10 CCT8L2 PAQR6 CEP68 SSUH2 KLHL27 CLCN6 AKAP19 CLC RORA FSBP TUBGCP5 WDR31 ZNF287 H2AC7 TMEM191B CHRM4 USF3 TMTC3 PAK3 HYKK SH2D4B ZC3HAV1L RAB36 PARP15 ABHD1 THRB ARC MYADM STK31 TUBB6 SLC30A10 DBX1 BPIFB1 DNAAF11 EDNRA TNFRSF9 SHC3 SACK1H GSX2 MAP1B MID1 TP53I3 TCTA DAP3 PAX6 CPE FZD6 C16orf90 ZNF772 ARHGEF12 METTL1 THAP6 TNK1 RAB6B PUSL1 PRG4 ME1 RNF125 CFAP126 TEKT5 BRCA2 CTRB2 RAG1 NEK3 CEP350 TG TRIM46 IQCN AMPH KRT25 DIO2 FBN3 PLCB4 OSBPL5 ABHD10 NOTUM RHBDD3 ZNF630 AP5S1 EZHIP CFAP58 ZPBP TMEM134 IFNA4 TATDN1 STS LSMEM2 ITGA2 PDZD11 ALKBH7 WDR27 GTPBP6 RD3 PADI2 CKMT1B TIGD3 ATRNL1 CDC42BPG ZKSCAN7 RAB44 DNAH1 ACTMAP ZPLD1 SMPD3 PJVK RFC5 FAM151B CES3 AMER1 SSH2 SULT1C2 SMIM35 TACR2 MTFP1 SLC44A5 CNBD2 KCND2 ATP1B3 SCRN3 CIMIP7 KALRN PTCRA FER GTF2H5 ZSCAN30 DNHD1 TIGD7 PCDH12 ZNF773 GPR33 ARHGEF26 TJAP1 ANKRD2 RAB11FIP2 MAG SMYD5 OXCT1 MKRN3 PMP2 DAPK2 ZNF81 CHTF18 HLF CMTM5 LYRM9 GIN1 RNASEH2A SBSPON CDH23 ZNF470 LRRC49 MAP6 LRCH4 NID2 COX7A1 TLCD2 CEACAM19 HDHD5 ALDH6A1 SNCA TMEM107 LRP2BP DIP2A GPR32 DNASE1L3 PPP1R21 MEOX2 YDJC IL33 CBX5 ZSWIM9 SPACA1 CCDC77 TRPT1 KCTD14 HOXA7 EML6 ATP2B2 EPCAM
